Paper: PMC10943009
Source: Rummagene, which extracts columns of genes from supplementary tables. Genes are given as human symbols even where the study used another organism, and not in the table's order.

Column: 41467_2024_46669_MOESM4_ESM.xlsx-Fig_6_probe_library-FISHnCHIPs_Human_Colorectal_Cancer_Library_for_Figure_5; 41467_2024_46669_MOESM5_ESM.xlsx-Fig_6_Gene_panel-FISHnCHIPs_for_human_colorectal_cancer_library_for_Fig_6
Genes (52): ACTA2, ADH1B, AEBP1, C1R, C1S, CCDC80, CD74, CEACAM5, CEACAM6, CLDN3, CLDN4, CLDN7, COL1A1, COL1A2, COL3A1, COL5A1, COL5A2, COL6A1, COL6A2, COL6A3, DCN, DPT, ELF3, EPCAM, FABP1, FBLN1, FXYD3, HLA-DPA1, HLA-DPB1, HLA-DQA1, HLA-DQB1, HLA-DRA, HLA-DRB1, KRT18, KRT19, KRT8, LGALS4, LUM, MFAP4, MMP2, MYL9, OGN, PCOLCE, PHGR1, PIGR, SFRP1, SFRP2, TAGLN, THY1, TMEM54, TSPAN1, TSPAN8

Column: 41467_2024_46669_MOESM8_ESM.xlsx-Supp_Fig_18_smFISH_probes-smFISH_probes_sequences_for_Supplementary_Fig_18
Genes (5): ACTA2, DCN, MMP2, SPARC, TAGLN
